Gene lists read by software from the paper's tables and supplementary files (Rummagene). Names were converted to human gene symbols, whatever the organism studied; row order is not kept.

Genes (13): RB1, CCNE1, CDKN2A, STK11, CDKN2B, KRAS, KDM5A, TSC2, KMT2D, CASP8, ERBB2, TP53, H3-3A
Column: mi-04-02-00141.nxml-Table_II-Gene

Paper: PMC10928650
